Paper: PMC5450072
Source: Rummagene, which extracts columns of genes from supplementary tables. Genes are given as human symbols even where the study used another organism, and not in the table's order.

Column: 13148_2017_Article_355.nxml--Gene_ID
Caption: microRNAs identified differential expressed in BAL fluid to specifically identify potential gene targets of miR-**4**  Validated gene targets of hsa-miR-451a & hsa-miR-663a and GO Biological Processes Key WordsmiR-451a gene targetsMIFBCL2CAB39ABCB1AKT1MMP-2MMP-9RAB14RAB5AIL6RmiR-663a gene targetsJUNBJUNDKLF4FOSBSLC7A5NAV2CEBPBHSPG2CDK1TGFB
Genes (20): MIF, BCL2, ABCB1, HSPG2, TGFB1, RAB5A, RAB14, CAB39, FOSB, MMP9, SLC7A5, CDK1, JUND, KLF4, NAV2, MMP2, IL6R, AKT1, CEBPB, JUNB
